Paper: PMC9502615
Gene lists read by software from the paper's tables and supplementary files (Rummagene). Names were converted to human gene symbols, whatever the organism studied; row order is not kept.

Column: 11658_2022_370_MOESM1_ESM.docx-1-Target
Caption: [35]. The dilutions of antibodies for the IHC procedure are listed in Additional file **1**  Additional file 1. Additional Figures S1–S4 and Tables S1–S5
Genes (15): ACVR1C, CCND1, DCUN1D4, GAPDH, GCC2, GXYLT1, MMP9, PDS5B, PLK2, RGPD6, SLC6A1, ST6GALNAC3, STAT3, TAB3, VEGFC
